Paper: PMC7522011
Gene lists read by software from the paper's tables and supplementary files (Rummagene). Names were converted to human gene symbols, whatever the organism studied; row order is not kept.

Column: 705_2020_4821_MOESM3_ESM.docx-0-Genes
Caption: Supplementary material 3 (DOCX 14 kb)
Genes (10): ANO1, BLM, GBP3, HDAC9, IRX2, NNMT, PCDH7, PNISR, RNF6, TAF1
